Paper: PMC4835109
Source: Rummagene, which extracts columns of genes from supplementary tables. Genes are given as human symbols even where the study used another organism, and not in the table's order.

Column: pone.0153165.s001.xlsx-Sheet1-Name_1; pone.0153165.s001.xlsx-Sheet2-Name_1
Caption: down-regulated ≥ 1.5-fold and 46 genes were up-regulated ≥ 1.5-fold compared to uninfected controls (**S1 Table**)  Genes differentially expressed ≥1.5 fold in epithelial cells in response to a low dose of C. albicans.(XLSX)  Click here for additional data file
Genes (66): COL3A1, EDNRB, COL1A1, F5, CCL21, PTGS2, LCP2, MAP6D1, MST1, FOS, PMAIP1, MAP3K1, DST, E2F3, POF1B, DUSP1, ZNF280A, VEGFA, CELSR1, TAF1C, SLC17A7, PAK1, HRH4, EFCAB11, CXCL8, ACTN2, FOXP3, MYBPC1, GADD45B, SERPINA3, JUN, STC1, AVPR1A, KCNE4, SLC26A3, SEMA3E, MFAP5, TIMM8A, SLC2A3, CTNS, FOSB, FLI1, HDAC7, DCLK1, ZFP64, CA8, ACACB, ATP2C2, CMKLR2, PPP3CC, CFTR, IRF4, RASSF1, PLAAT1, SLC46A3, TACR1, MAF, SULT1C2, CYP26A1, ATF7IP, SAMD4A, NR4A1, TRAF1, SPOUT1, CYP2J2, SPRY1

Column: pone.0153165.s002.xlsx-Sheet1-Gene_Symbol
Caption: were down-regulated ≥ 1.5-fold and 393 were up-regulated ≥ 1.5-fold compared to uninfected controls **S2 Table**  Genes differentially expressed ≥1.5 fold in epithelial cells in response to a high dose of C. albicans.(XLSX)  Click here for additional data file
Genes (577): GLP1R, TRA2A, TRIM38, EMP3, DNAI4, SERPINB1, ANKRD36B, EHD1, HOXA7, CITED2, LOXL2, NCF2, NECTIN3, RAC2, TPBG, PPP4R4, OVOL1, GJB5, PEX12, OTUB2, DDX17, HILPDA, CNOT4, BHLHE40, CHIC2, KRIT1, MKKS, VAMP1, PDE4D, RARRES1, SLC38A2, HPF1, H2AX, MIA2, EDNRA, HOXA9, SLC30A1, FAS, CD59, AURKA, IER3, ERN2, HPCAL1, PTPRH, CLTC, HNRNPH1, CREBZF, FARP1, MTERF1, ENTPD4, CD58, MPHOSPH9, MSANTD2, CLK3, DOCK10, CCDC15, CLIC5, PIM1, SERPINE1, ITM2A, CD55, GEM, TGIF2, PLIN2, C2orf42, LAMA4, SAMD4A, NR4A1, YRDC, INHA, TCF7L2, NEDD9, ARMC8, PTGS2, SPC25, ITGB3, KPNA1, ATF7IP, TRPV1, PTP4A1, FAM13B, ISG20, SINHCAF, NET1, NEIL3, SOCS3, TUSC3, GPA33, PCLO, DOLK, CTNS, MPI, HS3ST1, ASPM, RNMT, EPHB4, ETV5, GDF15, ESPL1, DCN, BCL10, ZNF780B, DTL, ARL14, KIF5B, ITGA2, COQ10B, ARHGAP11A, HCAR3, TSPAN31, HOXA4, PGK1, TACC3, WBP4, CYP26B1, TRIO, TNS3, HLA-DRB4, GADD45B, RHOB, GPRC5A, RNF125, SLCO4A1, FBXW2, SLC2A1, CDKN1A, PTGS1, DBF4, RNF34, ZBTB7A, GET1, DDX42, JAG1, MPZL2, UGCG, GOLGA8B, POLQ, IL1B, MMP1, IL11, FUT4, CCNF, BLNK, ZNF701, ZNF107, SBNO2, ING4, IFT25, SPHK1, CCHCR1, HSPA1B, RCN2, TFEB, F3, ZNF304, C14orf93, PKNOX1, PMAIP1, PROX1, RAB20, LBH, CUL5, DUSP7, SGK1, SERTAD2, FAM149A, GTSE1, CSTF2T, IKBKB, TXNIP, PCDH7, TRIB1, TIPARP, SHANK2, SRF, BNIP3L, GRPEL1, TNFAIP3, JUN, HFE, PRSS22, RNF186, DCLRE1C, CXCL12, N4BP1, BTN3A3, RBM12B, EPM2AIP1, C1QTNF3, NIPAL2, SETD1B, CXCL1, USP21, STIL, EPHA2, DOCK6, LIF, BORA, SAMSN1, NRN1, PLAU, PSRC1, AVPI1, SH2B3, HJURP, FOXO1, PLCB4, ARID1A, INTS5, FOSL1, CCL13, LCP2, FZD2, MCL1, ETS2, SLC19A2, ZNF551, HSD3B2, KLF4, SUGCT, BTG1, CXCL3, PATZ1, EDNRB, AAK1, HNRNPL, RPL31, SPTBN1, SPATA6, CHMP1B, NAT1, ZNF223, SYNM, RBM4B, REPS1, FBXO9, CENPF, F12, CEBPA, PDCD6, EHD4, NMT1, ING3, ZC3H12A, PAX6, MRFAP1L1, DUSP4, KMT5B, GNL3L, HSPG2, SOD2, REX1BD, KIF20A, PLK1, PIGA, RAD54B, NRIP1, ZC3H4, CYBB, PCF11, TROAP, ZNF227, JUNB, AKAP12, XPA, ARHGAP6, NFKBIA, ZNF134, RAD9A, PDLIM5, SNN, HOXB6, ATF3, HEXIM1, FOSL2, B3GNT2, VEGFA, PRRG1, DUSP10, ZNF45, PCSK7, RRS1, MAPK8IP1, CXCL8, NOTCH4, EIF4EBP1, FEZ1, F5, PPP1R15A, PDK1, LUC7L3, CHN2, ESD, RCOR3, KRT17, NUP50, HK1, NDRG1, KIF14, ICA1, ZFP36L2, PDGFRA, ATP2A3, JUND, ITSN1, MAFF, KDR, PPP1R10, YPEL5, CUL3, ARHGEF10, KDM4B, IGFBP3, TRAFD1, SLC2A3, E2F8, ANGPTL4, CSPG5, HNRNPA0, CDC7, SRSF11, ELL2, HIC2, PCIF1, CPA4, MARK1, GIN1, KDM6B, EPB41L3, PTHLH, DUSP6, KLF5, CCL20, FAM111A, SNAPC4, HAS1, MYRF, PTGER4, PSMD11, RIMS3, PPP1R3C, ZNF337, EREG, SKIL, CD226, DNAJB9, VEGFC, OXLD1, BNIP3, PAFAH1B1, BUB1B, PIWIL1, SEC14L2, SAT1, NECTIN1, CRELD1, FZD10, MKI67, PURG, PIK3R3, TMEM131L, TFPI2, SLC16A3, BIK, PLEK2, ABCC10, FOS, ARB2A, EIF5, ERP44, TOLLIP, UBL3, NR1H3, INSR, CDKN1C, ELF3, BCL7A, SLC35D1, UBAP1, ARHGEF4, DUSP5, SLC20A1, CLCA2, YIPF4, C6orf62, CEMIP, RORA, DNAJB4, DSN1, CKAP2, NR4A2, TTI1, IL24, PDK2, DNAJB1, KLF11, STC1, CHD9, WDR4, KLF6, HBEGF, BRD8, LCMT2, KLF2, EGR3, SLF2, CXCL5, SENP5, SOWAHC, ZBTB24, FUBP1, PLOD2, CASP9, TES, CNNM2, TM4SF1, ZDHHC17, AGMAT, SPTLC2, DKK1, PFKFB3, SMAD3, MICAL2, KLHL24, FBXO4, CLEC2B, PLCE1, IL7R, GABARAPL1, MID1, MRS2, EGFL6, SHB, FOSB, BACH1, DDIT4, MTCL2, TRAPPC10, THAP10, MALL, NEURL1, RARA, RBM5, EDN1, TOGARAM1, PLAUR, DICER1, CEP72, WWTR1, MAST4, PLEKHF2, SUPT20H, PATJ, EDRF1, TNKS, IVD, BSPRY, ZFP36L1, PRP4K, GATA6, CIRBP, ADAMTS1, ADM, TUBA1A, NUFIP1, TIA1, NOL3, NOL12, ZNF266, TNNI2, SFPQ, FUT6, BTG2, TAF1A, IFNGR2, SAP30, NRG1, LDLR, METTL18, TRAK2, MAN1A1, RSL1D1, STK38, ALDOC, FAT2, ZNF32, GJB3, SPRY2, FEM1B, HPN, BCL2, LONRF3, HBP1, NHLRC2, BMP2K, NAMPT, COIL, CENPA, FGFR2, IL33R, CERK, ZFP36, ZC3HAV1, MALT1, KDM3A, NRF1, REPIN1, SPRY4, STC2, CDK13, ZKSCAN5, BCAR3, HOXC6, PRAME, SNRNP35, NR5A2, SNX5, TSFM, CDCA3, HK2, CTBS, CDKN2C, ICAM1, CCN2, KCNK1, RPL23, SI, MXI1, HELLS, OTUD4, ASF1A, E2F5, PEA15, CXCR4, TOP3B, DLG3, FERMT2, IFI44, AKAP9, FOXD1, DUSP1, SOX9, ZFYVE26, TNFSF10, CDCA8, IRX4, PHLDA1, ANGEL2, CROT, C3orf52, TARDBP, HHEX, NDC80, ZSCAN12, RBM34, FANCF, TNFAIP8, MSR1, NFYB, TGIF1, IL1A, TSC22D1, CCN1, CXCL2, HNRNPA3, TNFRSF10B, ZSCAN16, LPCAT3, TRMT1L, USP48, TNFRSF17, PELI1, FST, SLC25A16, ZMYM2, AREG, IL6

Column: pone.0153165.s002.xlsx-Sheet2-Gene_Symbol
Genes (79): ELF3, FANCF, TCF7L2, CDKN2C, F5, IFI44, CHN2, ING4, RNF186, HNRNPA0, TRIM38, ZC3HAV1, KIF20A, FBXO9, PDGFRA, NDC80, PAX6, HEXIM1, CCNF, TARDBP, PDCD6, ZNF107, HOXA7, CXCL5, NOL12, CSTF2T, ESD, ING3, CCL13, PLCE1, TXNIP, HSD3B2, GPA33, AURKA, ANKRD36B, CEBPA, TNNI2, DOCK10, SUPT20H, PDK2, ZSCAN12, KDR, BTN3A3, PCSK7, SI, TNFRSF17, PLEKHF2, PRP4K, FUBP1, ITSN1, VAMP1, POLQ, PURG, FZD2, CLTC, TRA2A, FGFR2, N4BP1, ERP44, ZNF780B, TRPV1, RBM12B, REPS1, EIF5, CROT, IFT25, PCLO, ATF7IP, ERN2, HNRNPH1, DDX17, PSRC1, METTL18, FAM13B, NIPAL2, PCF11, GET1, MKI67, CUL5

Column: pone.0153165.s002.xlsx-Sheet3-Gene_Symbol
Genes (172): MAST4, PPP1R3C, CXCL3, CXCR4, PMAIP1, YRDC, SLC16A3, GADD45B, CDKN1A, TIPARP, TNFAIP3, IL6, SLC2A1, LOXL2, PTGER4, SOWAHC, IL11, IL24, PHLDA1, MXI1, EDRF1, SPRY4, CCL20, RORA, EPB41L3, PLIN2, WWTR1, TPBG, SOCS3, SERPINE1, FEM1B, ICAM1, JUND, MCL1, DCN, VEGFA, NR4A1, TNFRSF10B, NDRG1, TNFAIP8, NEDD9, TSC22D1, STC1, HLA-DRB4, ATP2A3, IVD, HCAR3, CCN2, CITED2, FST, ITGA2, FZD10, SAP30, DUSP10, ATF3, LCP2, SPHK1, NR4A2, HS3ST1, MAPK8IP1, SLCO4A1, OVOL1, DUSP6, DUSP5, ITM2A, BHLHE40, STC2, SUGCT, SGK1, IL1A, EREG, CYP26B1, SAT1, HAS1, ADAMTS1, FEZ1, JUN, CD55, PLAUR, PRSS22, BNIP3, ELL2, TM4SF1, NFKBIA, SLC38A2, TRIB1, CYBB, PFKFB3, CXCL8, GEM, FOS, FOSL1, CXCL2, MSR1, SLC2A3, PPP1R15A, GJB5, IL1B, PDK1, IER3, PPP4R4, HILPDA, ZFP36, KDM3A, FOXO1, LDLR, C3orf52, HSPG2, PTHLH, ETV5, KLF2, NECTIN1, PCDH7, AKAP12, LIF, CXCL1, RHOB, BCAR3, BIK, IGFBP3, TFEB, CEMIP, FOXD1, EGR3, DDIT4, ANGPTL4, SOD2, KDM6B, GJB3, ITGB3, LBH, KLF6, FOSL2, SOX9, JUNB, PIM1, AREG, NR5A2, SINHCAF, HK2, ARL14, HBEGF, RNF125, MAFF, LAMA4, ZFP36L1, INSR, ETS2, BTG1, DUSP1, ADM, PLAU, RARRES1, GPRC5A, IL33R, SAMD4A, SEC14L2, OTUB2, EDN1, DUSP4, KLF11, SPRY2, SHB, ISG20, FUT6, BMP2K, PTGS2, KLF4, SAMSN1, ZC3H12A, FOSB, GDF15
